Source: Rummagene, which extracts columns of genes from supplementary tables. Genes are given as human symbols even where the study used another organism, and not in the table's order.

Genes (232): A1BG, A2M, ACAT1, ACTBL2, ACTG2, ADAMTS13, ADAMTS18, ADAMTSL4, ADIPOQ, AFM, AGT, AHSG, ALB, ALDOB, AMBP, APCS, APOA1, APOA2, APOA4, APOB, APOC1, APOC3, APOD, APOE, APOF, APOH, APOM, ARHGDIB, AVEN, AZGP1, B2M, BASP1, BCHE, C1QA, C1QB, C1QC, C1R, C1RL, C1S, C1orf56, C2, C3, C4A, C4BPA, C4B_2, C5, C6, C7, C8A, C8B, C8G, C9, CA1, CALR, CAMP, CAT, CAVIN2, CD14, CD59, CD5L, CDH13, CDHR4, CFB, CFD, CFH, CFHR1, CFHR5, CFI, CFL1, CFP, CHGA, CLEC3B, CLU, COL1A1, COL1A2, COL4A2, COMP, CP, CPB2, CPN1, CPN2, CRTAC1, CST3, CST6, DBH, DBI, DSG2, DYNC2H1, ECM1, EFEMP1, ERICH3, F10, F11, F12, F13A1, F13B, F2, F5, F9, FBLN1, FBN1, FBN2, FETUB, FGA, FGB, FGG, FGL2, FLT1, FLT4, FN1, FSTL1, FTL, GC, GGH, GLIPR2, GPLD1, GPX3, GSN, GZMH, HGFAC, HLA-B, HP, HPX, HRG, HSPA5, HSPG2, HYDIN, HYOU1, IGFBP2, IGFBP4, IGFBP5, IGFBP6, IGL, IGLL5, ITIH1, ITIH2, ITIH4, ITPRIP, IVL, JCHAIN, KIF4B, KLKB1, KMT2C, KNG1, KRT1, KRT6B, KRT9, LBP, LCAT, LCP1, LDHB, LGALS3BP, LPA, LRG1, LUM, MBL2, MINPP1, MST1, NCAN, NLRP5, NWD1, ORM1, ORM2, PCNT, PCOLCE, PDIA3, PDLIM1, PEBP1, PEBP4, PIN4, PLCH2, PLG, PLGLB2, PON1, PPBP, PPP1R13L, PRAP1, PRG4, PROS1, PTGDS, PZP, RBP4, RECK, RNASE1, S100A8, S100A9, SBSN, SCGB1A1, SEC24C, SELENOP, SERPINA1, SERPINA10, SERPINA3, SERPINA4, SERPINA5, SERPINA6, SERPINA7, SERPINC1, SERPIND1, SERPINE1, SERPINF1, SERPINF2, SH3BGRL, SH3BGRL3, SHBG, SHROOM3, SLC38A10, SLPI, SLURP1, SOD1, SOD3, SPARC, SSC5D, TF, TGFBI, TGOLN2, THBS1, THBS4, TIMP2, TNFRSF12A, TNXB, TPI1, TTR, TUFM, ULK2, VASN, VCAM1, VNN1, VTN, VWF, YWHAZ, ZNF217
Column: 41598_2018_24270_MOESM6_ESM.xlsx-BPH2_UNB-BestGeneName
Caption: Dataset 1E

Genes (239): A1BG, A2M, ACAT1, ACTBL2, ACTG2, ADAMTS13, ADAMTSL2, ADAMTSL4, ADIPOQ, AFM, AGT, AHNAK, AHSG, ALB, ALCAM, ALDOB, ALDOC, AMBP, AMER3, ANG, ANPEP, APCS, APOA1, APOA2, APOA4, APOB, APOC1, APOC2, APOC3, APOC4, APOD, APOE, APOH, APOM, ATRN, AZGP1, B2M, BCHE, BST1, C1QA, C1QB, C1QC, C1R, C1RL, C1S, C2, C3, C4A, C4BPA, C4B_2, C5, C6, C7, C8A, C8B, C8G, C9, CAMP, CAT, CD109, CD14, CD5L, CDH13, CDH5, CFB, CFD, CFH, CFHR1, CFHR5, CFI, CFP, CLCA1, CLEC3B, CLU, CNTN1, COL1A1, COL6A1, COLEC11, COMMD10, CP, CPB2, CPN1, CPN2, CSF1R, CST3, CTBS, CTSD, DBH, DNAH6, DPP4, ECM1, EFEMP1, F10, F11, F12, F13B, F2, F5, FBLN1, FBN1, FCGBP, FCGR2C, FCGR3A, FCGR3B, FETUB, FGA, FGB, FN1, FTL, GC, GGH, GLIPR2, GNPTG, GP1BA, GP5, GPLD1, GPX3, GRN, GSN, GZMH, H6PD, HBA2, HERC2, HGFAC, HLA-A, HLA-B, HLA-C, HP, HPS6, HPX, HRG, HSPA5, HSPG2, ICAM1, IGFBP5, IGFN1, IGL, IGLL5, IL6ST, ISLR, ITIH1, ITIH2, ITIH4, JCHAIN, KLKB1, KNG1, KRT1, KRT13, KRT36, KRT6B, KRT78, KRT9, LAMB1, LBP, LCAT, LCP1, LDHB, LGALS3BP, LPA, LRG1, LRP1, LSAMP, LUM, LYZ, MASP1, MBL2, MCAM, MEGF10, MEGF8, MMP9, MST1, NCAM1, NEGR1, NOTCH2, OAF, OGN, ORM1, ORM2, PCOLCE, PCSK9, PDIA3, PEAR1, PEBP4, PEPD, PF4, PF4V1, PFN1, PIKFYVE, PLG, PLGLB2, PLTP, PON1, PPIA, PROCR, PROS1, PRSS2, PTGDS, PZP, RARRES2, RBP4, RNASE1, RNASE2, RNASE4, ROBO4, SAA1, SELENOP, SERPINA1, SERPINA10, SERPINA3, SERPINA4, SERPINA5, SERPINA6, SERPINA7, SERPINC1, SERPIND1, SERPINF1, SERPINF2, SHBG, SIRPB1, SOD3, SPARC, SSRP1, STAB1, TF, TFRC, TGFBI, THBS2, TIMP1, TRIM37, TRIM7, TTR, UAP1L1, VASN, VCAM1, VNN1, VTN, VWF, YWHAZ, ZNF512B
Column: 41598_2018_24270_MOESM6_ESM.xlsx-BPH2_PHA-BestGeneName
Caption: Dataset 1E

Genes (248): A1BG, A2M, ABRACL, ACAT1, ACTBL2, ACTG2, ADAMTS13, ADIPOQ, AFM, AGT, AHSG, ALB, AMBP, APCS, APOA1, APOA2, APOA4, APOB, APOC1, APOC3, APOD, APOE, APOF, APOH, APOM, ARHGDIB, ATRX, AZGP1, B2M, BASP1, BCHE, BCL2L13, BLVRB, C1QA, C1QB, C1QC, C1R, C1RL, C1S, C2, C3, C4A, C4BPA, C4B_2, C5, C6, C7, C8A, C8B, C8G, C9, CA1, CA2, CALML5, CALR, CAMP, CAT, CAVIN2, CBY3, CCL14, CD14, CD5L, CDH13, CDH5, CFAP184, CFB, CFD, CFH, CFHR1, CFHR5, CFI, CFP, CHGA, CLEC3B, CLU, CNDP1, COL1A1, COL1A2, COL4A2, COL4A4, COMP, COPRS, CORO1A, CP, CPB2, CPN1, CPN2, CRKL, CST3, CST6, CSTA, CTBS, DBH, DMKN, DSG2, ECM1, EDRF1, EFEMP1, F10, F11, F12, F13A1, F13B, F2, F5, F9, FBLN1, FETUB, FGB, FGG, FGL2, FKBP1A, FN1, FTL, GALR3, GC, GGH, GLIPR2, GOLGB1, GPLD1, GPX3, GSN, GZMH, HCN2, HGFAC, HP, HPX, HRG, HSPA1L, HSPA5, HSPG2, HYDIN, HYOU1, IGFBP2, IGFBP4, IGFBP5, IGFBP6, IGL, IGLL5, INHBC, INTU, ITIH1, ITIH2, ITIH4, IVL, JCHAIN, KLKB1, KNG1, KRT1, KRT13, KRT15, KRT6B, KRT76, KRT9, LBP, LCAT, LCN2, LCP1, LGALS3BP, LPA, LRG1, LRRC7, LUM, LYVE1, LYZ, MASP1, MBL2, MST1, NENF, OAF, ORM1, ORM2, PCOLCE, PDIA3, PDLIM1, PEBP1, PEBP4, PECR, PEPD, PFN1, PI16, PIGR, PLG, PLGLB2, PLXNB1, PON1, PPBP, PPIA, PRAP1, PRDM8, PRDX1, PRDX2, PRG4, PRKDC, PROS1, PSRC1, PTGDS, RBP4, RNASE1, S100A8, S100A9, S100P, SBSN, SCAND3, SELENOP, SERPINA1, SERPINA10, SERPINA3, SERPINA4, SERPINA5, SERPINA6, SERPINA7, SERPINC1, SERPIND1, SERPINE1, SERPINF1, SERPINF2, SFTPD, SH3BGRL, SH3BGRL3, SHBG, SHROOM3, SLC38A10, SOD1, SPARC, SPARCL1, SPINK5, SRGN, STARD9, TECTA, TF, TGFBI, TGOLN2, THBS1, THBS4, TIMP2, TLN1, TMEM131, TRIM37, TTR, UBE2L3, VASN, VASP, VCL, VTN, VWF, YWHAZ, ZYX
Column: 41598_2018_24270_MOESM15_ESM.xlsx-PCa4_UNB-BestGeneName
Caption: Dataset 1N

Genes (222): A1BG, A2M, ABTB3, ACAT1, ACTBL2, ACTG2, ADAMTS13, ADIPOQ, AFM, AGT, AHSG, ALB, ALCAM, AMBP, ANKRD26, ANKRD30B, ANPEP, APCS, APOA1, APOA2, APOA4, APOB, APOC3, APOD, APOE, APOF, APOH, APOM, ARHGAP18, ARHGEF17, ATF6, AZGP1, B2M, B4GAT1, BCHE, BST1, C1QA, C1QB, C1QC, C1R, C1RL, C1S, C2, C3, C4A, C4BPA, C4B_2, C5, C6, C7, C8A, C8B, C8G, C9, CA1, CA2, CAT, CD14, CD44, CD5L, CD93, CDH13, CDH5, CEACAM1, CEACAM6, CEACAM8, CFB, CFD, CFH, CFHR1, CFHR4, CFHR5, CFI, CFP, CLEC3B, CLU, CNDP1, CNTN1, COL1A1, COL4A2, CP, CPB2, CPN1, CPN2, CST3, CST6, CSTA, CTBS, DBH, DNAH5, DPEP2, ECM1, EFEMP1, ERP29, F10, F12, F13A1, F13B, F2, F5, FBLN1, FBN1, FCGBP, FCGR3A, FCGR3B, FETUB, FGA, FGB, FN1, GC, GGH, GLIPR2, GP1BA, GP5, GPLD1, GPX3, GSN, GZMH, HGFAC, HLA-A, HLA-B, HLA-C, HP, HPX, HRG, HSPA5, HSPG2, HYOU1, ICAM1, ICAM2, IGL, IGLL5, IL18BP, ITIH1, ITIH2, ITIH4, JCHAIN, KLKB1, KNG1, KRT1, KRT13, KRT15, KRT6B, KRT76, KRT9, LAMP1, LBP, LCAT, LCP1, LDHB, LGALS3BP, LILRA3, LPA, LRG1, LSAMP, LUM, LYVE1, LYZ, MAN1A1, MASP1, MBL2, MCAM, MMP9, MST1, NCAM1, NOTCH2, OIT3, ORM1, ORM2, PCOLCE, PEBP1, PEPD, PFN1, PI16, PLG, PLGLB2, PLXDC2, PON1, POTEE, POTEF, PPID, PPRC1, PRDX2, PRG4, PROS1, PRSS2, PTGDS, RBP4, RNASE2, S100A9, SAPCD2, SELENOP, SELP, SERPINA1, SERPINA10, SERPINA3, SERPINA4, SERPINA5, SERPINA6, SERPINA7, SERPINC1, SERPIND1, SERPINF1, SERPINF2, SHBG, SLC38A10, SPARC, SPARCL1, TF, TFRC, TGFBI, THBS1, TIMP1, TMEM161A, TNXB, TTN, TTR, VASN, VNN1, VTN, VWF, ZNF469
Column: 41598_2018_24270_MOESM15_ESM.xlsx-PCa4_AAL-BestGeneName
Caption: Dataset 1N

Genes (338): A1BG, ABI3BP, ABRACL, ACAT1, ADAMDEC1, ADAMTS13, ADAMTS8, ADAMTSL2, ADAMTSL4, ADGRV1, AFM, AGT, AHSG, ALCAM, ALDOB, AMBP, ANG, ANGPTL3, ANPEP, APOA2, APOB, APOD, APOE, APOF, APOH, APOM, ARHGDIB, ASGR2, ATF6B, ATRN, AZGP1, B2M, B3GNT2, B4GALT1, B4GAT1, BCHE, BLVRB, BOC, BST1, BTD, C1QA, C1QB, C1QC, C1R, C1RL, C1S, C1orf56, C3, C4BPA, C4BPB, C5, C6, C7, C8A, C8B, C8G, CADM1, CALR, CAMP, CAP1, CCL14, CCL5, CCN2, CCN5, CD14, CD163, CD300A, CD44, CD59, CD5L, CDH1, CDH13, CETP, CFD, CFHR2, CFI, CFP, CHGA, CHGB, CHL1, CHRDL1, CILP2, CLEC3B, CLU, CNTN1, COL18A1, COL1A2, COL6A3, COLEC10, COLEC11, COQ4, CP, CPA3, CPB2, CPN1, CPN2, CR2, CRHBP, CRISP3, CRTAC1, CSF1R, CSMD3, CST3, CST6, CTSD, CTSS, CTTNBP2, DAG1, DBH, DPEP2, DSC1, DSC3, ECM1, ECM2, EFEMP1, EGFR, ENG, ENPP2, EPHA1, F10, F11, F12, F13B, F2, F5, F7, F9, FABP5, FAM3C, FBLN1, FBLN5, FCGBP, FCN3, FETUB, FGA, FGB, FGFR1, FGG, FGL2, FKBP1A, FLNA, FLNC, FLT4, FN1, FOLR2, FOXN1, FSTL1, FSTL3, GC, GFRA2, GLIPR2, GNPTG, GOLM1, GOLM2, GP1BA, GP5, GP6, GPLD1, GPX3, GRN, GSN, H6PD, HABP2, HGFAC, HPX, HRG, HSPG2, HTRA1, ICAM1, ICAM2, IGF1, IGF2, IGFALS, IGFBP2, IGFBP3, IGFBP4, IGFBP5, IGFBP6, IGFBP7, IL18BP, IL1RAP, INHBC, ISLR, ITIH1, ITIH2, ITIH3, ITIH4, JCHAIN, KLK6, KNG1, LAMB1, LBP, LCAT, LCN2, LEAP2, LGALS3BP, LRG1, LRP1, LRP1B, LSAMP, LTBP1, LTBP2, LTBP4, LUM, LYNX1, LYZ, MARCO, MASP1, MASP2, MBL2, MCAM, MEGF10, MEGF8, MEGF9, MEP1A, MFAP5, MINPP1, MMP2, MMP9, MMRN1, MMRN2, MTPN, MYH9, NBL1, NCAM1, NEGR1, NOTCH1, NOTCH3, NOTCH4, NPC2, OIT3, PAPLN, PCOLCE, PCSK9, PDGFA, PDIA3, PDLIM1, PEAR1, PEBP1, PEPD, PGLYRP1, PGLYRP2, PI16, PIGR, PIK3IP1, PKD1, PLEK, PLXNB1, PODXL, PON1, POSTN, PPBP, PPIA, PRG2, PRG4, PRMT2IP, PROC, PROCR, PROS1, PROZ, PSAP, PTGDS, PTPRG, PTPRJ, PTPRM, QSOX1, RARRES2, RBM20, RBP4, RECK, RNASE1, RNASE2, RNASE4, RNASET2, ROBO4, RTN4RL2, S100A8, SELENOP, SELL, SELP, SEMA4B, SERPINA1, SERPINA10, SERPINA3, SERPINA4, SERPINC1, SERPIND1, SERPINF1, SERPINF2, SERPING1, SH3BGRL2, SH3BGRL3, SHBG, SLPI, SLURP1, SNED1, SOD1, SOD3, SPARC, SPARCL1, SPINK1, SPINK5, SPINK7, SRGN, SSC5D, STAB1, TAGLN, TAGLN2, TECTA, TF, TFF1, TFF3, TFPI, TFRC, TGFBI, THBS1, TIMP1, TIMP2, TMPRSS6, TNFRSF12A, TNFRSF21, TNN, TPI1, TREML1, TRIM37, TTN, TTR, TUFM, TXN, USE1, VASN, VASP, VCAM1, VCL, VTN, VWF, WFDC2, ZYX
Column: 41598_2018_24270_MOESM22_ESM.xlsx-Dataset_2-Supplementary_Dataset_2
Caption: labeled with heavy 13C-acrylamide, and combined with the reference sample (labeled with a light 1**2**)  Dataset 2

Genes (603): A1BG, A2M, A2ML1, ABI3BP, ABRACL, ACAT1, ACAT2, ACTBL2, ACTG2, ACTN3, ACTN4, ACTR3, ACYP1, ADA2, ADAMTS1, ADAMTSL2, ADAR, ADIPOQ, AFM, AGA, AGT, AHCY, AHNAK, AHSG, AHSP, AK1, ALB, ALCAM, ALDH1A1, ALDOB, ALDOC, AMBP, ANGPTL3, ANK1, ANPEP, ANXA1, ANXA4, ANXA5, APCS, APEH, APOA1, APOA2, APOA4, APOA5, APOB, APOBR, APOC1, APOC3, APOD, APOE, APOF, APOH, APOM, ARF4, ARG1, ARHGAP1, ARHGAP45, ARHGDIA, ARHGDIB, ART3, ASPRV1, ATF6, ATOX1, ATP6V1B2, ATRN, AVP, AZGP1, B2M, BASP1, BCHE, BGLAP, BLMH, BLVRB, BMP1, BST1, C1QA, C1QB, C1QC, C1R, C1RL, C1S, C1orf116, C2, C3, C4A, C4BPA, C4B_2, C5, C6, C7, C8A, C8B, C8G, C9, CA1, CA2, CA3, CALM3, CALML3, CALML5, CALR, CALU, CAMP, CAP1, CAPN1, CAPNS2, CAPZA1, CASP14, CAT, CAVIN2, CBR3, CCDC126, CCL14, CCT3, CD14, CD48, CD59, CD5L, CD99L2, CDH13, CDH2, CDH5, CDSN, CDV3, CFAP184, CFB, CFD, CFH, CFHR1, CFHR5, CFI, CFL1, CFP, CHAD, CHGA, CHGB, CHI3L1, CHRDL2, CHRNB2, CHST7, CILP, CILP2, CKB, CLEC3B, CLIC1, CLU, CNDP1, CNTN1, COL19A1, COL1A1, COL1A2, COL25A1, COL3A1, COL4A2, COL4A4, COL5A2, COL6A1, COMMD9, COMP, CORO1A, CP, CPA3, CPB2, CPN1, CPN2, CRHBP, CRISPLD1, CRKL, CRYAB, CSF1R, CSK, CSRP1, CST3, CST6, CSTA, CSTB, CTBS, CTNNB1, CTSB, CTSD, CTTN, CYCS, DAG1, DBH, DDAH2, DMKN, DNAH5, DNAJA2, DNAJB1, DNAJB11, DOK2, DPP4, DSC1, DSC2, DSG1, DSG2, DSP, DUSP14, DYNC1H1, ECM1, ECM2, EEF1A1, EEF1A2, EEF1B2, EEF2, EFEMP1, EFHD2, EHD1, EHD3, EIF4A1, EIF5AL1, EMD, EMILIN1, EMILIN2, ENO1, EPPK1, EPRS1, EPS8L2, ESAM, EVPL, EVPLL, EXTL2, EZR, F10, F11, F12, F13A1, F13B, F2, F5, F9, FABP4, FABP5, FAM20C, FBLN1, FBN1, FCGBP, FCGR3A, FCGR3B, FCN2, FETUB, FGA, FGB, FGL2, FKBP1A, FKBP2, FN1, FTL, FYB1, GAPDH, GC, GDI1, GDI2, GGH, GLIPR2, GLRX, GM2A, GNPTG, GOLIM4, GP1BA, GP5, GPLD1, GPX3, GRAP2, GSDMA, GSN, GSS, GSTM3, GSTP1, GUCA2A, GZMH, H4C1, H6PD, HAL, HBA2, HBB, HBD, HEBP2, HGFAC, HK2, HK3, HP, HPX, HRG, HSD17B12, HSP90AB1, HSPA1A, HSPA1L, HSPA2, HSPA5, HSPA6, HSPA8, HSPB1, HSPB8, HSPG2, HYOU1, ICAM1, IDE, IGFBP2, IGFBP4, IGFBP5, IGFBP6, IGL, IGLL5, INHBC, INPP5F, IQGAP1, ISLR, ITIH1, ITIH2, ITIH4, IVL, JCHAIN, JPT1, JUP, KIF26A, KLKB1, KNG1, KRT1, KRT13, KRT15, KRT18, KRT2, KRT23, KRT27, KRT31, KRT32, KRT33A, KRT33B, KRT34, KRT40, KRT6B, KRT75, KRT76, KRT78, KRT80, KRT84, KRT9, LAMA2, LAMP1, LASP1, LBP, LCAT, LCN2, LCP1, LDHA, LDHB, LGALS3, LGALS3BP, LGALS7B, LGALSL, LIPG, LMNA, LMNB1, LOX, LPA, LPL, LRG1, LTBP2, LUM, LYZ, MAGED2, MAN1A1, MANSC1, MARCKS, MASP1, MB, MBL2, MC1R, MCAM, MEPE, MESD, MGAT1, MINPP1, MMP9, MMRN2, MSN, MST1, MTPN, MXRA7, MYH2, MYH7, MYH9, NCAM1, NCCRP1, NCK2, NENF, NEU2, NEXN, NHERF1, NMT1, NPPA, NRGN, NSFL1C, NUCB1, OAF, OGN, ORM1, ORM2, OVCH1, OXR1, OXT, P4HB, PCOLCE, PCSK1N, PCSK9, PDIA3, PDLIM1, PEBP1, PEBP4, PEPD, PERP, PF4, PF4V1, PFN1, PGAM4, PGM2, PGRMC1, PI16, PIGR, PKM, PLCD1, PLEK, PLG, PLGLB2, PLS1, PLXDC2, PLXNA1, PLXNB2, PMP2, PNP, POF1B, PON1, POSTN, POTEE, POTEF, PPA1, PPBP, PPIA, PPIB, PPL, PPP1R14A, PPP2R1A, PRAP1, PRDX1, PRDX2, PRDX6, PRELP, PRG4, PROS1, PRRT3, PSAP, PSMA5, PSMB1, PSMB2, PSMB3, PSMB4, PSMB7, PSMC6, PTGDS, PYGB, QSOX1, RAB14, RAB7A, RAD23B, RBP4, REG1A, REG1B, RNASE2, RNASE4, RNH1, RPL22, RPL37A, RPL6, RPLP0, RPLP1, RPLP2, RPS15A, RPS3, RPS7, RPSA, RTN4RL2, S100A11, S100A14, S100A16, S100A8, S100A9, SAA1, SAA2, SAA2-SAA4, SAA4, SBSN, SELENBP1, SELENOP, SELP, SERPINA1, SERPINA10, SERPINA12, SERPINA3, SERPINA4, SERPINA5, SERPINA6, SERPINA7, SERPINB1, SERPINB12, SERPINB13, SERPINB2, SERPINB3, SERPINB4, SERPINB5, SERPINC1, SERPIND1, SERPINE1, SERPINF1, SERPINF2, SFTPD, SH3BGRL, SH3BGRL2, SH3BGRL3, SHBG, SLC38A10, SLPI, SLURP1, SNCA, SOD1, SOD3, SPARC, SPARCL1, SPESP1, SPINK1, SPINK5, SPP1, SPTBN1, SRGN, STIP1, TAGLN, TAGLN3, TAX1BP3, TBCA, TEX15, TF, TFRC, TGFBI, TGM1, TGM3, TGOLN2, THBS1, THBS4, TIMP1, TIMP2, TLN1, TLN2, TMED10, TMOD3, TNFRSF12A, TNNC2, TNNI1, TNXB, TPD52L2, TPI1, TPM1, TPM2, TPM3, TPM4, TPT1, TTC28, TTN, TTR, TUBA1B, TUBA3C, TUBA3D, TUBA3E, TUBA4B, TUBB, TUBB1, TUBB3, TUBB4A, TUBB4B, TUBB6, TWF2, TWIST2, TXN, UBE2L3, UBE2N, UBE2NL, UBQLN2, VAPA, VASN, VASP, VCL, VCP, VNN1, VTN, VWF, WAS, WDR44, WFDC2, YWHAE, YWHAG, YWHAH, YWHAQ, YWHAZ, ZYX
Column: 41598_2018_24270_MOESM11_ESM.xlsx-BPH7_UNB-BestGeneName
Caption: Dataset 1J

Genes (388): A1BG, A2M, ACTA1, ACTBL2, ACTC1, ACTG2, ADAMDEC1, ADAMTSL2, ADAMTSL4, ADGRB3, ADIPOQ, AFM, AGT, AHCY, AHSG, ALB, ALCAM, ALDOB, ALDOC, ALPL, AMBP, ANG, ANGPTL3, ANPEP, AOC3, APCS, APOA1, APOA2, APOA4, APOB, APOC1, APOC2, APOC3, APOC4, APOD, APOE, APOF, APOH, APOM, ARF3, ATF6, ATP5F1B, ATRN, AZGP1, B2M, BCHE, BCL6B, BLVRB, BST1, C1QA, C1QB, C1QC, C1R, C1RL, C1S, C2, C3, C4A, C4BPA, C4B_2, C5, C6, C7, C8A, C8B, C8G, C9, CA1, CA2, CALR, CAMP, CAT, CAVIN2, CCDC126, CCL14, CCL16, CCN5, CD14, CD44, CD59, CD5L, CD93, CDH13, CDH2, CDH5, CEACAM6, CEACAM8, CERT1, CFAP184, CFB, CFD, CFH, CFHR1, CFHR3, CFHR4, CFHR5, CFI, CFL1, CFP, CHGA, CHGB, CHRDL1, CKM, CLEC3B, CLU, CNDP1, CNTN1, COL19A1, COL1A1, COL1A2, COL6A1, COMP, CORO1A, COTL1, CP, CPB2, CPN1, CPN2, CRTAC1, CSF1R, CST3, CST6, CTBS, CTSD, DAG1, DBH, DCTPP1, DDB1, DPEP2, DPEP3, DPP4, DSG2, ECM1, EEF1A1, EEF2, EFEMP1, EFNB2, EXTL2, EZR, F10, F11, F12, F13A1, F13B, F2, F5, F8, F9, FAM20C, FBLN1, FBN1, FCGBP, FCGR3A, FCGR3B, FETUB, FGA, FGB, FGL2, FN1, FTH1, FTL, GC, GGH, GLIPR2, GON4L, GP1BA, GP5, GPLD1, GPX3, GRN, GSN, GZMH, H1-5, H4C1, HBA2, HBB, HBD, HGFAC, HJV, HLA-C, HMGB1, HMGB2, HP, HPX, HRG, HSP90AB1, HSP90B1, HSPA1L, HSPA2, HSPA5, HSPB1, HSPG2, HYOU1, ICAM1, ICAM2, IGFBP2, IGFBP3, IGFBP4, IGFBP5, IGFBP6, IGFN1, IGL, IGLL5, IGSF9B, INHBC, ITIH1, ITIH2, ITIH4, JCHAIN, JUP, KLKB1, KNG1, KRT1, KRT13, KRT15, KRT18, KRT2, KRT6B, KRT76, KRT9, LAMB1, LBP, LCAT, LCN2, LCP1, LDHA, LDHB, LGALS3BP, LMAN2, LOX, LPA, LRG1, LSAMP, LTBP4, LUM, LYZ, MAN1A1, MANSC1, MASP1, MBL2, MCAM, MEGF10, MEGF9, MEP1A, MINPP1, MMP9, MMRN1, MSN, MST1, NCAM1, NEGR1, NOTCH1, NOTCH2, NOTCH3, OAF, OGN, ORM1, ORM2, PCOLCE, PCSK9, PDAP1, PDIA3, PDLIM1, PEAR1, PEBP1, PEBP4, PEPD, PF4, PF4V1, PFN1, PI16, PIGR, PLEK, PLG, PLGLB2, PLS1, PLXDC2, PLXNB1, PON1, POTEE, POTEF, POTEI, POTEJ, PPBP, PPIA, PRDX1, PRDX2, PRDX4, PREP, PRG4, PROCR, PROS1, PRSS3, PSMB1, PSMB2, PSMB3, PTGDS, QSOX1, RACK1, RAN, RARRES2, RBP4, RIDA, RNASE1, RNASE2, RNASE3, ROBO4, RPL12, RPL14, RPL15, RPL3, RPL5, RPL6, RPL7, RPS15A, RPS18, RPS2, RPS24, RPS3, RPS3A, RPS9, RRM1, RTN4RL2, S100A8, S100A9, SAA1, SAA2, SAA2-SAA4, SAA4, SCARF1, SELENOP, SERPINA1, SERPINA10, SERPINA3, SERPINA4, SERPINA5, SERPINA6, SERPINA7, SERPINC1, SERPIND1, SERPINF1, SERPINF2, SETSIP, SHBG, SHROOM3, SIRPB1, SLC38A10, SLPI, SNRPD1, SOD1, SOD3, SPARC, SPARCL1, SPINK5, SRGN, TBC1D1, TF, TFRC, TGFB1, TGFBI, TGOLN2, THBS1, THBS4, TIMP1, TIMP2, TKT, TLE1, TLN1, TLN2, TNFRSF14, TNFRSF21, TNXB, TPI1, TRIM37, TTR, VASN, VASP, VCAM1, VCL, VDAC1, VEGFC, VNN1, VTN, VWF, YBX1, YWHAH, YWHAZ, ZBTB44
Column: 41598_2018_24270_MOESM11_ESM.xlsx-BPH7_AAL-BestGeneName
Caption: Dataset 1J

Genes (277): A1BG, A2M, ACTBL2, ACTG2, ADAMTS13, ADAMTSL2, ADAMTSL4, ADIPOQ, AFM, AGT, AHSG, ALB, ALDOB, AMBP, ANGPTL3, APCS, APOA1, APOA2, APOA4, APOB, APOC1, APOC3, APOD, APOE, APOF, APOH, APOM, ARHGAP22, ARHGAP23, ARHGDIB, ATRN, ATRX, AZGP1, B2M, BASP1, BCAM, BCHE, C1QA, C1QB, C1QC, C1R, C1RL, C1S, C1orf56, C2, C3, C4A, C4BPA, C4B_2, C5, C6, C7, C8A, C8B, C8G, C9, CA1, CA2, CALR, CAMP, CAT, CAVIN2, CCL14, CD14, CD59, CD5L, CDH13, CDH5, CFB, CFD, CFH, CFHR1, CFHR5, CFI, CFL1, CFP, CHGA, CLEC3B, CLU, CNDP1, CNOT12, COL1A1, COL1A2, COL4A2, COL6A3, COMP, CP, CPB2, CPN1, CPN2, CRTAC1, CST3, CST6, CTBS, DAG1, DBH, DMKN, DNAH1, DSG2, DYNC2H1, ECM1, EFEMP1, EXTL2, F10, F11, F12, F13A1, F13B, F2, F5, F9, FBLN1, FBN1, FETUB, FGA, FGB, FGG, FGL2, FHIP1A, FN1, FTL, GC, GDF11, GGH, GLIPR2, GPLD1, GPX3, GRN, GSN, GZMH, HGFAC, HIVEP2, HLA-B, HLA-C, HP, HPX, HRG, HSP90B1, HSPA5, HSPA6, HSPA8, HSPG2, HYOU1, ICE1, IFT74, IGFBP2, IGFBP4, IGFBP5, IGFBP6, IGFN1, IGL, IGLL5, ITIH1, ITIH2, ITIH4, IVL, JCHAIN, KLKB1, KNG1, KRT1, KRT13, KRT15, KRT6B, KRT76, KRT9, LAMB2, LBP, LCAT, LCN2, LCP1, LDHB, LGALS3BP, LPA, LRG1, LTBP4, LUM, LYZ, MASP1, MASP2, MBL2, MINPP1, MSN, MST1, MSTN, NENF, NOTCH2, OAF, ORM1, ORM2, OTOGL, PAPLN, PCOLCE, PDIA3, PDLIM1, PEBP1, PEBP4, PEPD, PFN1, PI16, PIK3CA, PKHD1L1, PLG, PLGLB2, PLXNB1, PON1, PPBP, PPIA, PRAP1, PRDX1, PRDX2, PREX1, PRG4, PROS1, PRR35, PSAP, PTGDS, PZP, QSOX1, RARRES2, RBP4, RNASE1, S100A6, S100A8, S100A9, SBSN, SCAND3, SELENOP, SERPINA1, SERPINA10, SERPINA3, SERPINA4, SERPINA5, SERPINA6, SERPINA7, SERPINC1, SERPIND1, SERPINE1, SERPINF1, SERPINF2, SFTPD, SH3BGRL, SH3BGRL3, SHBG, SLC38A10, SLPI, SNCA, SOD1, SOD3, SPARC, SPARCL1, SPINK1, SPINK5, SRGN, SSC5D, SYNE2, TF, TFR2, TFRC, TGFBI, TGOLN2, THBS1, THBS4, TIMM21, TIMP2, TMSB4X, TPI1, TTR, TUFM, UBE2L3, UBR4, VASN, VASP, VCL, VNN1, VTN, VWF, YWHAZ
Column: 41598_2018_24270_MOESM5_ESM.xlsx-BPH1_UNB-BestGeneName
Caption: Dataset 1D

Genes (240): A1BG, A2M, ACAT1, ACTBL2, ACTG2, ACTL6B, ADAMTS13, ADIPOQ, AFM, AGT, AHSG, ALB, ALCAM, AMBP, ANG, ANGPTL3, ANPEP, APCS, APOA1, APOA2, APOA4, APOB, APOC3, APOD, APOE, APOH, APOM, ASXL3, ATF6, AZGP1, B2M, BCHE, BST1, C1QA, C1QB, C1QC, C1R, C1RL, C1S, C2, C3, C4A, C4BPA, C4B_2, C5, C6, C7, C8A, C8B, C8G, C9, CA1, CALML5, CALR, CAT, CBY3, CCDC126, CCL14, CD14, CD300A, CD44, CD59, CD5L, CD93, CDH13, CDH5, CEACAM8, CFB, CFD, CFH, CFHR1, CFHR5, CFI, CFP, CLEC3B, CLU, CNTFR, COL1A1, COMP, CP, CPB2, CPN1, CPN2, CST3, CST6, CTBS, DBH, DSG2, ECM1, EFEMP1, EPRS1, F10, F11, F12, F13B, F2, F5, F9, FBLN1, FBN1, FCGBP, FCGR3A, FCGR3B, FETUB, FGA, FGB, FN1, FOXN1, GC, GGH, GLIPR2, GOLM2, GP1BA, GP5, GP6, GPLD1, GPX3, GRN, GSN, GZMH, HBA2, HBZ, HGFAC, HIVEP1, HP, HPX, HRG, HSPA5, HSPG2, HYOU1, ICAM1, ICAM2, IGL, IGLL5, IL18BP, IL1RAP, ITIH1, ITIH2, ITIH4, JCHAIN, KLKB1, KNG1, KRT1, KRT13, KRT15, KRT6B, KRT76, LAMP1, LCAT, LCP1, LDHB, LGALS3BP, LILRA3, LPA, LRG1, LRRC7, LSAMP, LUM, LYZ, MASP1, MBL2, MCAM, MMP9, MMRN1, MST1, MYO15B, NCAM1, NOTCH1, NOTCH2, NOTCH3, NUCLEOLIN, OAF, OIT3, ORM1, ORM2, PCF11, PCOLCE, PEBP4, PEPD, PFN1, PI16, PIGR, PIKFYVE, PLG, PLGLB2, PLTP, PLXDC1, PLXDC2, PON1, PRDX2, PRG4, PROCR, PROS1, PRSS2, PTGDS, RBP4, RECK, RNASE1, RNASE2, RNASE4, ROBO4, RTN4RL2, S100A9, SELENOP, SERPINA1, SERPINA10, SERPINA3, SERPINA4, SERPINA5, SERPINA6, SERPINA7, SERPINC1, SERPIND1, SERPINF1, SERPINF2, SFTPB, SHBG, SLC38A10, SOD3, SPARC, SPARCL1, TF, TFR2, TGOLN2, THBS1, THBS4, THSD7A, TIMP1, TNFRSF21, TNXB, TTR, VASN, VCAM1, VIM, VNN1, VTN, VWF, YIF1B, YWHAZ, ZNF219
Column: 41598_2018_24270_MOESM5_ESM.xlsx-BPH1_AAL-BestGeneName
Caption: Dataset 1D

Genes (265): A1BG, A2M, ACAT1, ACTBL2, ACTG2, ADAMTS13, ADAMTSL2, ADAMTSL4, ADIPOQ, AFM, AGT, AHSG, ALB, ALCAM, ALDOB, ALDOC, AMBP, ANG, ANPEP, APCS, APOA1, APOA2, APOA4, APOB, APOC1, APOC2, APOC3, APOC4, APOD, APOE, APOH, APOM, ATRN, AZGP1, B2M, B4GAT1, BCAM, BCHE, BST1, C1QA, C1QB, C1QC, C1R, C1RL, C1S, C2, C3, C4A, C4BPA, C4B_2, C5, C6, C7, C8A, C8B, C8G, C9, CA1, CALML5, CAMP, CASP14, CAT, CCL14, CD14, CD5L, CDH13, CDH5, CFB, CFD, CFH, CFHR1, CFHR5, CFI, CFP, CLEC3B, CLIC1, CLU, CNDP1, CNTN1, COL3A1, COL4A4, COL6A1, CP, CPB2, CPN1, CPN2, CST3, CSTA, CTBS, CTSD, CTSZ, DBH, DDX60, DDX60L, DES, DPP4, ECM1, EFEMP1, EWSR1, F10, F11, F12, F13A1, F13B, F2, F5, FBLN1, FCGBP, FCGR3A, FCGR3B, FETUB, FGA, FGB, FLT4, FN1, FTL, GC, GDI1, GGH, GLIPR2, GNPTG, GP1BA, GP5, GPLD1, GPX3, GRN, GSN, GZMH, H6PD, HBA2, HBB, HBZ, HGFAC, HLA-A, HLA-B, HLA-C, HMX1, HP, HPX, HRG, HSPA5, HSPA6, HSPG2, ICAM1, IGFBP5, IGFBP6, IGL, IGLL5, IL6ST, ISLR, ITIH1, ITIH2, ITIH4, ITM2A, JCHAIN, KLKB1, KNG1, KRT1, KRT13, KRT15, KRT6B, KRT76, KRT9, LAMB1, LBP, LCAT, LCP1, LDHB, LDHC, LGALS3BP, LILRA3, LPA, LRG1, LSAMP, LTBP4, LUM, LYZ, MASP1, MBL2, MCAM, MEGF10, MEGF8, MST1, NCAM1, NEGR1, NOTCH3, OAF, OGN, OLFM1, ORM1, ORM2, PCOLCE, PCSK9, PDIA3, PEAR1, PEBP4, PEPD, PF4, PF4V1, PFN1, PGAM1, PIGR, PLG, PLGLB2, PLTP, PLXNB2, PON1, POTEE, POTEF, PPIA, PRDX2, PRG4, PROCR, PROS1, PRSS2, PTGDS, PUS7, RARRES2, RBP4, RECK, RNASE1, RNASE2, RNASE4, ROBO4, S100A7, S100A7A, S100A9, SAA1, SAA2-SAA4, SAA4, SELENOP, SERPINA1, SERPINA10, SERPINA3, SERPINA4, SERPINA5, SERPINA6, SERPINA7, SERPINC1, SERPIND1, SERPINF1, SERPINF2, SHBG, SHPRH, SIRPB1, SOD3, SPARC, STAB1, TF, TFRC, TGFBI, THBS1, THBS4, TIMP1, TNXB, TTR, TUFM, VASN, VCAM1, VIM, VNN1, VTN, VWF, YWHAZ, ZBTB43
Column: 41598_2018_24270_MOESM5_ESM.xlsx-BPH1_PHA-BestGeneName
Caption: Dataset 1D

Genes (281): A1BG, A2M, ABRACL, ACTBL2, ACTG2, ACTR3, ADAMTS13, ADAMTS8, ADIPOQ, AFM, AGA, AGT, AHSG, ALB, ALDH1A1, AMBP, ANGPTL3, ANP32A, ANXA1, APCS, APOA1, APOA2, APOA4, APOB, APOC1, APOC2, APOC3, APOC4, APOD, APOE, APOF, APOH, APOM, ARHGDIB, ATRX, AZGP1, B2M, BCAM, BCHE, BLTP1, C1QA, C1QB, C1QC, C1R, C1RL, C1S, C1orf56, C2, C3, C4A, C4BPA, C4B_2, C5, C6, C6orf132, C7, C8A, C8B, C8G, C9, CA1, CA2, CALM3, CALML3, CALR, CALU, CAMP, CAP1, CAT, CAVIN2, CCN5, CD14, CD59, CD5L, CDH13, CFAP184, CFB, CFD, CFH, CFHR1, CFHR5, CFI, CFL1, CFP, CHGA, CLEC3B, CLU, CNDP1, COL1A1, COL1A2, COL6A1, COMP, COQ4, CORO1A, CP, CPN1, CPN2, CST3, CSTB, CTBS, DAG1, DBH, DMKN, DNAH3, DOCK1, DSG2, ECM1, EEF1A1, EEF1A2, EFEMP1, EFHD2, EHD3, ENO1, F10, F12, F13A1, F13B, F2, F5, F9, FBLN1, FETUB, FGB, FGL2, FN1, FOXN1, FTH1, FTL, GC, GGH, GNPTG, GP5, GPLD1, GPX3, GSN, GSTP1, GZMH, HACL2, HBB, HGFAC, HP, HPX, HRG, HSP90AB1, HSP90B1, HSPA1L, HSPA5, HSPG2, HYOU1, ICAM2, IGFBP2, IGFBP4, IGFBP5, IGFBP6, IGL, IGLL5, INHBC, ITIH1, ITIH2, ITIH4, IVL, JCHAIN, KIF4A, KLHL35, KLKB1, KNG1, KRT1, KRT13, KRT15, KRT2, KRT6B, KRT76, KRT9, LAMB2, LBP, LCAT, LCN2, LCP1, LDHB, LGALS3BP, LMNA, LMNB1, LPA, LRG1, LUM, MAML1, MASP1, MBL2, MINPP1, MSN, MST1, MTPN, NCAM1, NENF, NUCLEOLIN, OAF, ORM1, ORM2, P4HB, PANK2, PDIA3, PDLIM1, PGAM1, PIGR, PKM, PLEK, PLG, PLGLB2, PLXDC2, PON1, POTEI, POTEJ, PPBP, PPIA, PRAP1, PRDX1, PRDX2, PRG4, PROS1, PTGDS, PTN, RARRES2, RBP4, RNASE1, S100A6, S100A8, S100A9, S100P, SBSN, SELENBP1, SELENOP, SERPINA1, SERPINA10, SERPINA3, SERPINA4, SERPINA5, SERPINA6, SERPINA7, SERPINB1, SERPINC1, SERPIND1, SERPINE1, SERPINF1, SERPINF2, SETSIP, SH3BGRL, SH3BGRL3, SHBG, SHROOM3, SLC38A10, SLPI, SNCA, SOD1, SPARC, SPINK5, SRGN, SSC5D, TAGLN, TF, TGFBI, TGOLN2, THBS1, THBS4, TIMP1, TIMP2, TLN1, TNFRSF12A, TNXB, TTR, VASN, VASP, VCL, VIM, VOPP1, VTN, VWF, YWHAE, YWHAG, YWHAH, YWHAQ, YWHAZ
Column: 41598_2018_24270_MOESM16_ESM.xlsx-PCa5_UNB-BestGeneName
Caption: Dataset 1O

Genes (331): A1BG, A2M, ACAT1, ACTBL2, ACTG2, ADAMDEC1, ADAMTS13, ADIPOQ, AFM, AGT, AHSG, AKR1B10, ALB, ALCAM, ALDH1A1, AMBP, ANG, ANGPTL3, ANP32A, ANPEP, ANXA1, APCS, APOA1, APOA2, APOA4, APOB, APOC3, APOD, APOE, APOF, APOH, APOM, ARHGDIA, ARHGDIB, ASPDH, ATP5F1B, ATRN, AZGP1, B2M, BCHE, BLVRB, BST1, C1QA, C1QB, C1QBP, C1QC, C1R, C1RL, C1S, C2, C3, C4A, C4BPA, C4B_2, C5, C6, C7, C8A, C8B, C8G, C9, CA1, CA2, CALB2, CALR, CALU, CAPZA1, CASP14, CAT, CCDC126, CCL14, CD14, CD300A, CD44, CD48, CD59, CD5L, CD93, CDH13, CDH5, CEACAM6, CFB, CFD, CFH, CFHR1, CFHR5, CFI, CFL1, CFP, CHGA, CLEC3B, CLU, CNDP1, CNTFR, COL6A1, COL6A3, COMP, CP, CPB2, CPN1, CPN2, CSF1R, CST3, CST6, CSTB, CTBS, CTSD, DAG1, DBH, DES, DIRAS2, DSG1, ECM1, EEF1B2, EEF2, EFEMP1, ENO1, EPCAM, F10, F11, F12, F13B, F2, F5, F8, F9, FABP5, FAH, FBLN1, FBN1, FCGR3A, FCGR3B, FETUB, FGA, FGB, FGL2, FN1, FNIP1, FTH1, FTL, GAPDH, GAPDHS, GC, GDI1, GGH, GLIPR2, GNPTG, GOLM2, GP1BA, GP5, GPLD1, GPX3, GRN, GSN, GSTP1, GZMH, H4C1, H6PD, HBA2, HBB, HBD, HBE1, HBZ, HGFAC, HMGB1, HNRNPA2B1, HNRNPF, HP, HPX, HRG, HSP90AB1, HSPA1L, HSPA2, HSPA5, HYDIN, HYOU1, ICAM1, ICAM2, IGFBP2, IGFBP4, IGFBP6, IGL, IGLL5, IL18BP, ITIH1, ITIH2, ITIH4, JCHAIN, KLKB1, KNG1, KRT1, KRT13, KRT15, KRT2, KRT6B, KRT76, KRT78, KRT9, LAMP1, LBP, LCAT, LCP1, LDHB, LGALS3BP, LMNA, LPA, LRG1, LRP1, LRRC7, LSAMP, LUM, LYPD3, LYZ, MACF1, MASP1, MBL2, MC1R, MCAM, MCOLN1, MGA, MMP9, MMRN1, MST1, MYL6B, MYO18B, NACA, NCAM1, NOTCH1, NOTCH2, NOTCH3, NUCB1, NUCLEOLIN, OAF, ORM1, ORM2, P4HB, PCOLCE, PDIA3, PDIA4, PEPD, PFN1, PGAM1, PI16, PIGR, PIK3C2A, PIK3IP1, PKM, PLG, PLGLB2, PLS1, PLXDC2, POGLUT2, PON1, POTEE, POTEF, PPBP, PPIA, PPRC1, PRDX1, PRDX2, PRDX4, PRDX5, PROCR, PROS1, PRSS2, PSMA2, PSMB6, PTGDS, PZP, RBP4, RCN1, RECK, RNASE1, RNASE2, RNASE4, S100A11, S100A9, S100P, SBSN, SDF4, SELENOP, SELP, SERPINA1, SERPINA10, SERPINA3, SERPINA4, SERPINA5, SERPINA6, SERPINA7, SERPINC1, SERPIND1, SERPINF1, SERPINF2, SET, SETBP1, SETSIP, SH3BGRL3, SHBG, SLC38A10, SLC4A1, SOD2, SOD3, SPARC, SRRM2, TALDO1, TF, TFRC, TGFBI, TGOLN2, THBS4, TIMP1, TIMP2, TNFRSF21, TNXB, TPT1, TRPM4, TTR, TUBB, TUBB4B, VASN, VIM, VNN1, VOPP1, VTN, VWF, YWHAE, YWHAG, YWHAH, YWHAQ, YWHAZ, ZNF638
Column: 41598_2018_24270_MOESM16_ESM.xlsx-PCa5_AAL-BestGeneName
Caption: Dataset 1O

Paper: PMC5916935 (part 2 of 3)
